Paper: PMC11224233
Gene lists read by software from the paper's tables and supplementary files (Rummagene). Names were converted to human gene symbols, whatever the organism studied; row order is not kept.

Column: 41419_2024_Article_6865.nxml-Table_3-Gene
Genes (7): ACOX2, ACSM3, ALDH1A1, CD36, ELOVL7, GAPDH, LGALS1
